Source: Rummagene, which extracts columns of genes from supplementary tables. Genes are given as human symbols even where the study used another organism, and not in the table's order.

Genes (11): AREG, GAPDH, EGF, MMP9, MMP3, VEGFA, IL6, MMP14, MMP2, MET, CCL2
Column: pone.0063607.s009.doc-0-
Caption: primers, dNTPs and Superscript II reverse transcriptase (Invitrogen; 200 units). Primers for PCR (see **Table S1**)  List of primers used in qRT-PCR experiments.(DOC)  Click here for additional data file

Paper: PMC3651095
